Gene lists read by software from the paper's tables and supplementary files (Rummagene). Names were converted to human gene symbols, whatever the organism studied; row order is not kept.

Genes (1489): MKNK2 HNRNPA2B1 NHERF1 CDK7 RPL3 TRAF2 MEN1 TUBA1A PTEN HSPA8 UBTF SND1 EZH2 ALYREF CTNNB1 TMEM216 GDPD1 RB1 RANBP3 RPLP1 BRAF AURKA ATP6V1C1 NFKBIB ESR2 YWHAQ HOXC10 NCOA6 CRK MAP3K2 SNRPB MAPK3 HDAC1 CUL4B CCT7 MCM2 SH3GL2 BANP PTMA PELP1 IKBKE EEF1A1 UNC45A CEP350 RPS18 TFRC FCGR3A FBXO45 PSMC1 SMARCA2 H4C16 ESR1 SKP1 IGF1R FOXO3 GJB1 SLC3A2 CAMK2D JUND RPS3A AGTR1 MTOR ATR RUVBL1 CA8 PATJ NMT1 RPS12 ABCA1 PIK3R2 UBXN2B ENO1 TRAF1 PGR DECR1 HSPH1 PIAS4 HDAC5 SKP2 YTHDF1 CLU DNAJA1 POLR2D SFPQ AHRR RBBP4 TBL2 MED7 BIRC2 SLC30A9 SMAD3 BTK PXN BARD1 RPL23 EHMT2 NDUFS6 BAG2 FOXM1 STAT6 FBXW7 ICAM1 APC MPRIP RNF2 RPS9 KDR ETS1 RREB1 ABL1 RPS4X PFN1 CBLC TP53 PARP1 PPIB VASP FKBP14 RPL36A TUBG1 NIN HSPA1B UBE2D1 E2F1 KDM6B RAD54L2 CALR UCHL5 NSD1 PSMD7 DNM1 MAST1 WWP2 DYNLL1 BCL3 NUMA1 BAG1 ACTB TSC2 CSNK1A1 MPP1 DYRK1A PYGM ITGA4 RARA ATP2A2 DERL1 BDKRB2 PPIA GTF2B TUBB UBR1 MAPKAPK2 H2BC5 TTK CEP290 NCK1 SLC25A20 RNF220 FASN RPL36AL SCYL2 PCOLCE PPP1CA HSPB1 TNFAIP2 SRRM2 SAG PLEC PPP6C TF CUEDC2 U2SURP CCT2 DICER1 ARRB1 DEAF1 SRSF6 P4HB RXRA NFATC2 COQ9 RPL28 RUNX1 NOSIP SRF ARG1 SNCA CUL7 NR2C1 ETV5 CDK2 PPM1B TRAF3 UPF1 PSMD2 ATF2 PRMT2 NCAPD3 ASCC1 PDE4D LAMB1 GRB2 SUPT16H CASP7 CEP55 IARS1 PRNP GSTM3 CEP128 HNRNPA1L2 RPS3 COPS7A EPPK1 RCHY1 JUN ASPH APLP2 TLE1 SH3GL1 EIF4A1 HNRNPH2 RBM14-RBM4 DLG1 SOCS1 FAT1 BHLHE41 RPS27A IKBKB CDX2 NR0B2 MED12 AP2M1 LARS1 RRP12 H2AX UBQLN1 CORO1C PSMC4 JAZF1 DEGS1 ALOX15B NCAPG RPS20 PRKAB1 COPS3 DNTTIP2 TSG101 GCN1 UBR5 RPS6KA3 USP16 COPG1 ARHGDIA ZNHIT3 BCAR1 BRCA1 COPS5 RXRB EPHA3 KRT81 RPS16 MYO1C FBXO6 ILF3 PPID ATF1 SUZ12 FUS SLC4A1 NELFCD PBXIP1 SRPK1 PTK2 SARNP HNF1A CBR1 MYBBP1A CYP3A4 LGALS7B CALM1 GANAB PSPC1 H4C8 GNB4 UBE3A SUPT6H CAPRIN1 CACUL1 XPO1 JUNB MTHFD1 MICAL1 MYL6 POLR2L DDX5 MED13 NDC80 SMAD4 IGBP1 HIF1A CEACAM21 SIN3A CARM1 NCCRP1 PSMB7 BCLAF1 TXK SH3KBP1 PLCG2 RPL12 TIA1 SERPINB4 JUP STAT5A MPG SCN5A MED16 LIMK1 RELA NPPA SERBP1 MIF4GD FRAT1 FMR1 KMT2A GNAQ TNP1 CUL5 NOS1 FBH1 CHD6 HIPK3 NCAPG2 HECW2 MEF2C ZBTB20 MTA2 USP26 ATF3 MTDH EPB41L3 TADA3 MLH3 GALNT12 LCK ZNF182 TPPP HTT STMN1 CUL4A POU2F1 ST13 NCOR2 KAT6A C1QBP TRIM29 KAT2B UIMC1 RNF40 ASF1A SMAD2 PSIP1 RPL27A HDAC6 MNAT1 HSP90AA1 PIAS3 IGFBP3 SLA2 DAPK3 HDLBP DDX3X HSPA6 VAPB NR2F1 KPNB1 GFAP HRAS CALD1 ABCE1 SLC7A5 RBPJ MGMT HNRNPAB ELAVL1 TOP2B CCT8 ZNF366 IGF2R UMPS DNAJA2 RPL13A FARSA KRT1 CDK5 SERPINF2 SLC25A3 CHD3 ERBB2 RPL14 SRSF2 HNF4A KDM5A SOCS3 MDM2 RFX5 SMARCD3 NOTCH1 POU1F1 PASK ARID5A SNRNP70 RPL8 GAPDH XRCC6 CDIPT GSK3A ZAP70 RPS13 ATP2B1 CSRP1 AKAP8 ALDH2 NAP1L1 CDK6 DNM2 BMI1 PHB2 TLE5 AKR1B10 SS18 GNA13 TRIM21 CA2 RBM14 TICAM1 SMC2 PCBP1 NOS3 UBC GOLGA2 HTRA1 ELF3 PABPC1 NAP1L4 NONO ANP32A AKT2 VAV3 YBX3 GUSB NAT10 APOD MAP1A U2AF2 SRSF7 RUNX2 PMAIP1 HOXD9 TAP1 ITPR1 RPL22 GRB7 SYT1 NSD2 SMARCA4 CDK8 PPP1CC HKDC1 ZBTB17 DNAJB11 RPS6KA1 HCK TMOD1 TXNRD1 ADD2 WIPI1 DCAF7 SQSTM1 SNRPD3 HSP90B1 F2 SMN1 KIAA1549 JMJD1C PPP1R9B MAGI1 ATAD2 HBA1 MED21 GPRASP1 HERC1 DEK CCNT1 WWP1 RPS26 ACLY NCAPD2 DSP VDR LGALS7 TBL1XR1 BLOC1S1 COX5B MED25 DHX15 EIF4G1 SKI H3C13 TRAM1 SYVN1 RPL18 CTSL SH3GL3 SFN KDM1A SERPINE1 SMURF1 SYK TRAF6 PPARGC1B RBCK1 TRIM25 ALKBH7 H4C11 IGF2BP1 TBP PRPF8 RGS4 PDLIM1 HDAC4 CIITA KLF5 AP2A2 XIAP PRKAB2 PRKCSH CREB1 KDM4C IMMT NCAPH2 ATF7 NR5A2 FRAT2 RGS2 KMT2D TUBA1B EIF4A3 HNRNPR NCOA2 ACTN4 BCL2 MYCN GLYR1 H3-3A IFI16 PPP2R1A NOSTRIN RAF1 IL6ST RPL7 GEMIN4 PRMT1 RYR2 HELZ2 H3C15 POLR2K PIK3CA MACROD1 IFNAR1 PSMD1 NFKB1 THRAP3 AGA PKIA ILF2 SETD7 SPSB2 SMYD3 REXO4 TAF2 RPL36 GADD45A TNS2 ROBO4 REL POU5F1B PRP4K XRCC5 TIMM50 RASA1 PTGES3 MASP1 CIRBP DBI ASH2L IRS1 TNFRSF1A TCOF1 TEAD1 SHMT1 PIN1 NRIP1 SRSF1 MAP3K3 CALU UBE2L3 STK11 RGS14 NR1H4 VTN KRT19 SYN1 RAC1 RBMX RPS8 SSBP1 DCC ALDH1A1 HBA2 HSP90AB1 CAT RABGEF1 TEAD2 PTPRC MAP3K1 PNRC2 UFM1 THRSP RSL1D1 LMNA TP73 TRIM59 ATAD3A GTF2H1 MAPK1 H4C4 CAPZB RPL19 FAS CUL1 FBXW11 CTTN TTN EIF5A PRKCA H2AC20 CCNH EED RCN2 EXOSC10 BRIX1 SPSB1 EIF5AL1 EIF2S2 SMURF2 GADD45G PRKACA ITK DDX1 A2M NME1-NME2 USO1 NELFB NFYA HNRNPUL1 CITED1 PPP2CB FKBPL FIS1 SRC UCHL1 CRELD2 CDC25B PQBP1 GRWD1 INPP5D DAB2IP ABCB1 PIAS2 NFE2L1 MED6 FKBP5 POF1B KRAS NCAPH ZFYVE9 MED1 AKAP9 DLG3 ILK NDRG2 BCOR ARF6 PSMA7 CBX1 CCT6A PIAS1 LMO4 ZHX1 CHD4 HDAC8 MED24 ADD1 TRIM24 PTPN11 YBX1 MED9 PSMA1 PSMA6 LUC7L2 DNAAF4 CDKN1A KIF11 CCT4 NR2E3 EEF1A2 PRDM2 PRDX1 UFD1 RAC3 TRIM63 HSPA1L RPS19 MED27 GSK3B PGC RYR1 POLR2I SERPINB5 KARS1 LRP6 NCOA1 ARFGEF1 EMD PRPF19 GPRASP2 S100A7 TSC1 RBX1 PLG CREB3L3 SUMO1 RAD51 STAT1 LUC7L3 DCN IRF2 DDX17 EFEMP1 CDK11B QPCTL PLAU HACD3 MAGEA11 MED20 H3-4 TCTN2 SHMT2 POP1 CLNS1A HNRNPA3 MED17 PRKCZ XBP1 NUDT21 SAFB2 HUWE1 ARNT MEF2D PRKDC RHOA NASP COPRS ANKRD11 PPARG YWHAE RFX4 CDK9 HDAC9 YWHAG MYL6B CETN1 TECR RRP1B ABHD16A ACTN2 AKAP5 TFG SASH1 NR4A1 FLNB PRKAR2B TOPBP1 H4C3 RPS6 RPL9 SF1 UGT2B7 BRI3BP FLNA RNF14 THRB H4C5 DARS1 PCM1 AXIN2 ZNF496 STOM KLK9 CD40 YTHDF2 H4C6 NR0B1 APP RXRG EP300 SELENBP1 ELAVL3 SERPINH1 CD28 NUCLEOLIN SMN2 YARS1 XPNPEP1 PTBP1 LYAR SNTA1 MRPS9 RPL10 STRAP ZDHHC7 HMGN1 DDX6 SMC3 RPL18A RPSA CSF2RB RPL37A ELOB FUBP1 MIDEAS HDAC7 RBM28 BRD4 OTUB1 RPL4 H4C15 VAPA ERG PSMB9 ITPKA ZDHHC21 SRPK2 MYO6 RPA2 ARRB2 USP7 RPL5 PDPK1 COMMD3-BMI1 RCAN1 DSG1 CASP1 PHB1 YWHAB ITCH CDC73 GNA15 EIF4G3 TAF1B RPL31 GLMN MED10 TCERG1 MUC1 GAK SRSF3 RPLP0 DEFA1 CAMKK2 CTSB PI4K2A DHX30 CBLL1 MAP2K1 HNRNPC PRKN MTA1 SF3B1 RAB11A MAPRE1 SLC9A1 SUV39H1 KDM4B KLK2 SREBF1 LRP1 EPB41L5 BCL2L11 WDR36 MYO1B YWHAZ TUBB1 HNRNPA0 PTPN6 ZBTB1 PSMA2 RPL11 COPS2 CNOT1 PRPF6 ALB CDC42BPB GRIP1 GNB1 ALDH3B1 HAX1 GNAI1 EXOSC1 BRD2 PSMD6 PSMC3 CUL2 TTC5 GTPBP4 CSDE1 RPS15A MTCH2 PATZ1 FZR1 RARG MEP1B RPS24 DNAJC13 GADD45GIP1 SRRM1 NR2F6 PSMA3 ASRGL1 RELB DCTN1 EFTUD2 TAF10 TCF20 TOP2A DBN1 MYH14 CXCL1 AGR2 PA2G4 BIRC3 NPM1 SEC61B GSN STAT3 BLCAP ITGA2B PSEN2 SP3 MVP ICE2 RPN1 LGALS9 KAT7 ASXL1 DAP3 KANK2 GLCE PLCG1 PDE4B RANBP9 DYRK1B CDH1 PRDX2 FKBP8 PSMC5 PPP5C PAXIP1 RPL21 HECTD1 PTPN1 SF3A1 MAP2K5 H3C14 ARPC3 ERBB3 BUB1B-PAK6 RNF32 CALM2 MCL1 MAP4K4 CEBPA WDR18 NFYB ESRRG MYLK2 LYN H3-3B HNRNPA1 SPTAN1 MAPK14 CAV1 PRMT3 GCDH CDK1 DLG4 GRIN1 CDC34 UBE4B STIP1 POLR2F GGA3 HNRNPD UBE2I SYN2 ARSB CD40LG KCNQ1 BAD SIAH2 TBK1 TCP1 ESRRA SMC1A VIM MAFF MYOD1 TAF1 SET DNMT3L G3BP1 ATP9A MSX2 NSFL1C RUVBL2 CCT3 RBBP6 YWHAH RBM39 FOS CREBBP FIP1L1 RNF20 NOP2 ABL2 H4C9 SFRP4 GRAP2 USF1 CENPS-CORT HSPA5 SYNE4 EFNB2 SMYD2 PCNA ARMCX5-GPRASP2 SMARCE1 RBM23 RPS17 PIM1 HNRNPM ELOC CDC37 GADD45B BCAS3 MYCBP2 TAB2 LCOR NIPSNAP2 PPP2R3A ACTN1 SMC4 CASP8 BUD13 SYNCRIP TRIP12 DNMT1 ANP32B RCN1 TGFB1I1 SVIL ZSWIM8 TMOD3 OPTN H4C12 E2F6 HSPA2 NEDD4L TFAP2A TRIM68 LDB1 CSNK2B DDX19B PSMD8 CEBPB ATXN3 MYC SPOP RAC2 DDX20 TRIM55 MBD2 DDX21 UBE3C POU2F2 DKC1 INPPL1 DDX50 NEDD4 FOXO1 RPL23A STRN NFE2L3 MYH9 CBX3 GUCY1B1 DDX54 SOS1 CCT5 PDGFRB EEF2 MSH2 FTSJ3 MED23 PRMT5 POLR2G SMAD1 DHX9 NRAS CHD8 DDX27 PPARGC1A NOLC1 TOP1 THEM6 DNAJA3 RBBP7 HSPA1A RPL7A IRS2 NOP58 CNTRL POLR2H CLTCL1 EDNRB RPS2 FES POLR2C FASLG IL13RA2 SMARCD1 KRT8 RASSF1 SIRT1 RAD50 ZBTB16 GNL2 TUBA1C PPP1R3B NCOA5 PPARD BLNK HPCAL1 EEF1G ADRM1 ANGPTL4 NR2C2 VCAM1 PRKCD ATP5F1B MOCOS NCOA3 ZBTB5 PSMA5 UTP3 RBFOX2 IKBKG TDG USP22 DDX3Y CDK4 ARF1 BCAS2 PTPRK POLR2A HEXIM2 PCBP2 EIF6 H4C14 EPRS1 RLIM AKT1 NUP153 PAGR1 GRK5 AKAP13 RPL17 FAF2 CCNC PIK3R3 TRIM28 APOE ZBTB7A KMT5B POLR2B MIP ARID1A PRKAA2 PSMD3 CASK IL3 BLK HNRNPK ZSCAN1 NME2 BTF3 ARPC1A RPL29 FOXO4 NDRG1 NBR1 HNRNPF GAN TCF4 SMARCC1 PPP3CA HDAC3 NR1I3 DHX36 SPSB4 SNX6 HNF4G USP20 PRKCB KRT10 LAMA1 BDNF PSMD12 GNB2 CBL ST14 NR1I2 CFL1 PRKAA1 NCOR1 TNFSF13 VAV1 NTRK1 SQOR IQCB1 SRSF5 CUL3 GNAI3 BRD8 DNAJC7 HGS ARFGEF2 PSMC6 RBBP5 NCK2 TXNDC11 THOP1 EWSR1 BAG6 ZBTB3 POU5F1 RACK1 DDX18 KRT18 RPL10A DCTN2 HSPA4 PLAUR PSMC2 STAU1 CASP3 SHOC2 DNAH2 AHNAK DLG2 ADA APPBP2 S100A8 E2F4 PAK1 CAD PDIA3 KIF1A LRIF1 ITPKB AMBP CCDC88A PARP4 PML VHL CFTR MBP POU4F1 ARHGEF15 SIN3B H4C1 SENP5 ACTR2 SOS2 NR3C1 PARK7 CAMK2A RPS23 PSMD14 PSMC3IP G3BP2 ADRA1B RAN MED14 RPE UBAP2L AR ZNF512B UHRF1 CSK NOP56 RDX NR1H2 RRAD TNS3 SAFB ANXA7 SRA1 EXOC6 RNF31 CALM3 RPL6 TNFRSF14 ATXN1 NSD3 SNAI1 DNM1L DUT SGK1 NR4A2 FYN PSMD11 TAF9 PEX5 ZBTB35 NOS2 TUBB6 RPN2 ABRAXAS2 FH HSPD1 HDAC2 PSMD13 FXR2 CCND1 PPP2R5A PSEN1 ITGB3BP KDM4A CCNE1 FKBP4 OGT MKI67 EID1 ACTC1 GOPC NUP85 SNW1 PPP2CA PDIA2 BAP1 TRIP4 EPSTI1 HEXIM1 PRKACB FCGR2B ZYX ANXA2 ARFGAP2 SARS2 SH3GLB1 AIFM1 BAX CANX WDR5 NCOA7 EPB41L2 MAPT ITGB4 EP400 UXT VAV2 SPTBN1 KAT5 KAT2A STUB1 TAF1A RTCB WSB1 POLR1B FLII H4C2 IQGAP1 PACSIN3 EDF1 HMGB2 GNAI2 SP1 CRYAB DEFA1B RPL13 SLC25A5 POLR2E NFE2L2 LGALS3BP PIK3R1 CST6 PRR12 HBP1 SKIL SSR4 RNF4 FOXK2 FABP1 EGFR NCOA4 GRB14 RPS14 HMGA1 CLTC ACTR3 ISL1 LRRK2 TRRAP POLR2J OBSL1 GNL3 PSMD4 RGS3 FHL2 VCP PSMA4 VPS13D KLK5 RBL1 CHRM2 BTRC NSF MARCKS SNRPD1 MAPK8 SHC1 H4C13 CHD9 NR1H3 SP2 MAX MTA3 FHL1 SNRPN AGFG1 ZBTB9 THRA KLF4 RPL24 HMGB1 HSPA9 FHOD1 ING1 MMS19 KCTD13 AHR EFEMP2 CHUK RGS10 EIF3I PAK6 POU4F2 DAXX KHDRBS1 TRIM54 TAB3 USP11 EZR ZNF398 CACNA1C PGAM5
Column: 2929163.f6.xlsx-Datas_of_Interaction_network-Unnamed_1
Caption: Supplementary Table 5. PPI data of interaction network. Supplementary materials and methods. (1) Data preparation and screening of active compounds. Composite compounds of each herb in RSTF were obtained from TCMSP (http://lsp.nwsuaf.edu.cn/tcmsp.php). The database includes chemicals, targets and drug-target networks, and associated drug-target-disease networks, as well as pharmacokinetic properties for natural compounds involving oral bioavailability, drug-likeness, intestinal epithelial permeability, blood-brain barrier, and aqueous solubility. Active compounds were selected by setting OB ≥ 30%, DL ≥ 0.18, Caco‐2 ≥ ‐0.4, and HL ≥ 4 as the threshold. (2) Prediction of drug targets for RSTF. The prediction of drug targets was performed as previously described. The in silico prediction models, SEA search tool (SEArch, http://sea.bkslab.org/), and STITCH 4.0 (Search Tool for Interacting Chemicals, http://stitch.embl.de/) were combined to predict the target profiles of active herbal compounds. (3) Collection of targets related to pharyngitis. Pharyngitis-related targets were obtained from two main sources: differentially expressed genes (DEGs) obtained from publicly available microarray data and disease-related databases. To identify the main DEGs between normal and pharyngitis-related specimens, microarray data GEO34205, GEO17732, and GEO20262 was gained from the Gene Expression Omnibus database (GEO, https://www.ncbi.nlm.nih.gov/geo/), and 2000 differential genes were analyzed by each microarray. (4) CPPI network construction. The putative RSTF-related target network and pharyngitis-related target network were constructed based on their interaction data. PPI data were imported from six currently available PPI databases, including the Biological General Repository for Interaction Datasets (BioGRID), the Biomolecular Interaction Network Database (BIND), the Molecular INTeraction Database (MINT), the Human Protein Reference Database (HPRD), and the Database of Interacting Proteins (DIP), searched by BisoGenet, a Cytoscape plugin. These two PPI networks were then merged to gain a core protein-protein interaction (CPPI) network by employing Cytoscape software (version 3.2.1). (5) Enrichment and pathway analysis. The gene ontology (GO) analysis of RSTF-related targets was based on ClueGO which is a plugin for visualization of nonredundant biological terms for large gene clusters in a functionally grouped network. The ClueGO network was created by using kappa statistics, reflecting the relationships between the terms on the basis of the similarity between their associated genes. The significances of the terms and groups were calculated automatically. And the enrichment and pathway analysis based on DAVID (https://david.ncifcrf.gov/home.jsp) were used to perform the gene ontology (GO) or KEGG pathway enrichment analysis of the putative pharyngitis-related targets and intersection of CPPI networks  Click here for additional data file

Genes (72): HUWE1 XPO1 TUBG1 FUS FLNA STAU1 CUL5 HSP90AB1 HSPA4 DHX9 HSPA8 EGFR EWSR1 YWHAZ EEF1A1 EED ACTB PRKN OBSL1 RPS2 VHL CUL2 NFKB1 EZH2 NPM1 CUL3 RELA NTRK1 AKT1 CUL7 CREBBP HSPA5 HSP90AA1 HNRNPA1 SMAD3 AR VCAM1 PRKDC UBC ESR1 MAPK1 SMARCA4 CLTC PARP1 MDM2 TP53 HDAC5 CUL1 YWHAG ILF3 YWHAE VCP HDAC2 MCM2 SNW1 RPS27A U2AF2 RNF2 UBE2I CTNNB1 YWHAQ GRB2 COPS5 ITGA4 MYC CDK2 RACK1 HDAC1 NUCLEOLIN BRCA1 EP300 ARRB2
Column: 2929163.f6.xlsx-Candidate_targets-Big_hubs_are_these_degree_double_than_the_medium_degree_value

Genes (1449): TRIB1 EEF1G CD52 UBALD2 HIVEP3 PFN2 KLHL18 MSR1 ABCA13 PTCH1 SCO2 IFRD1 RBL2 PRSS23 JAK1 CHST2 KIF15 SDHAF1 TMED10 TNS1 GMNN IFITM3 C2 N4BP1 UBN2 PSD4 SLC25A16 FZD3 PPM1A TMEM52B BLCAP TSG101 LRRC4 HGSNAT SLC30A4 MTRF1L GLS STUB1 BNC2 NCAPG C1QC SSR1 NACC2 UIMC1 LILRA4 NT5E SLC30A9 CEBPB NFIL3 CBX7 EFCAB14 GRIN2A SERPINB2 RPL18 DDX54 CPEB4 BRCA1 BCL2L11 ARHGAP17 RPS27 PTPN7 TICAM1 OXA1L PIGH NEXN MBP MMP8 CR1 MSRB2 FCER1A UBE2A E2F7 KCTD7 FBL PPP1R3E SIDT1 OSBPL8 ARF4 ZCCHC2 GAPVD1 ZMYND11 HLX MARCO PATL1 ESAM BTG3 RUMY1 ASGR2 CLEC12B IPO11 UBE2C AKIRIN2 PRPF6 ASF1B CCRL2 ADNP DYSF CDK1 PRC1 CIAO1 DCANP1 RPL31 CEACAM6 RNASE3 PRR5L MYBL1 LTBP3 GGA2 PABPC1 B4GALT5 ZFAND3 MBOAT2 TMPO IZUMO1 ZAP70 TAL1 KDM7A RPS28 TAF5L STAT5B TIPIN TMEM134 MTHFD2 HK2 KIF18B TRIM7 PSPC1 TNRC6C INSL3 OPA3 SEMA4B ST13 IRF3 MRPS6 ARMCX2 KDM4B PTGDR2 LOXL3 FBXL17 PIGA CD8B ASAP1 PARP11 LIMD1 CAMP ANKRD16 ADAM9 HPSE HLA-DPA1 FASTK ITGB7 DZIP1 NXT1 PLS3 HERC3 FIRRM PGLS H1-0 RPL13A GSPT1 ARFGAP2 MGAM MT1M PRKAA1 PIK3IP1 KIF14 ETF1 MAPK1IP1L DST CFAP410 SERPINB1 MRPL30 WDR26 PCYT1B ARFRP1 DLST RUNDC3A CENPU CDC34 NFE2 JPT1 SGK1 ZNF577 ETNK1 KCNK5 CXCL2 RHAG VAPB CCND2 BMAL2 CSNK2A2 RMND5A ISG15 ZNF618 OSBP2 SH2D1B BST1 COG8 CGAS HBQ1 PNP PAFAH1B1 LAT IL16 DHCR24 SAXO5 MCEMP1 TTK DCTN6 FBXO11 SHLD1 GLG1 BCL6 HBD SKA3 IDI1 WDR89 PTPRC FCGR1A MEF2D VWCE FOXP2 ZNF786 H3C7 MZF1 FCRL3 IKZF1 BLOC1S5 ZNF500 MYO10 CLC SLC9A8 NSD2 ARL4A CDCA5 KLRB1 CYRIB E2F8 BUB1B EVL RPS12 SLC4A1 GATD3 AHSP RAC1 S100A6 CRISPLD1 CD63 TMOD1 ULBP2 PLIN3 SCAF11 VSTM1 SAMD4A ZNF785 UBASH3B PIGB SRGN ZNF326 CARHSP1 ZNF207 SPOCD1 C9orf72 SORL1 ABCB1 ZNF575 TINF2 IL1RAP STIL PPIF TRIM58 HADHA APOO ALAS2 CCNE1 HEPACAM2 TRIR BAMBI DNHD1 B2M LPXN PGS1 TPT1 RILP CCNB1 TALDO1 CREBL2 SBDS TNRC6B FBXW2 PYCR2 RAD51 IFI44L FYN FAM53C UBE2Z CEACAM8 PHC3 IFI44 DDC CDC42 ACOX3 MACROH2A1 EIF1B ATAD2 CLU NAP1L1 ETV7 MAD2L1BP MAX RPL10A KHSRP EZH2 PROM1 GYPA MSI2 H1-2 ZFC3H1 FLI1 HMGCS1 H2BC17 ARHGAP27 SRXN1 NFYA CLEC12A DHFR KLHL15 POLE2 PGLYRP1 DTL GNG10 TYW5 MPHOSPH8 RPL27 SLITRK6 SERPINB8 UGGT2 TUBA1A RASGEF1B ANLN LAPTM4A MX1 NME1 MNT ARSG GRB10 DENND4C MRI1 GALT TBC1D9 AASDH BRI3BP MCTP2 RPS17 NUMA1 SCD CRISP3 ACVR1B SRRD PRMT2 NELL2 RPL10 ARPC5L BIRC5 ZNF81 RPL36A CTNNAL1 JARID2 ADIPOR1 CEP55 CELF4 INTS3 SRPRA FABP5 PLEKHA1 IFITM2 CUL4A DCUN1D3 RFTN1 GINS2 SLC11A1 TUBA1C GYG1 ADGRE3 PCMTD1 COXFA4L3 CHMP4B MIMS2 IL6 RPS16 SAMD8 H2AC7 CARD19 PTDSS1 MINDY3 UXT SRA1 RRP12 XAF1 NCAPH HARS1 EFCAB13 MARK3 RNASE2 ZHX2 KCTD14 ST6GAL1 MITF GNA15 ARSK NAPEPLD CCNL1 SUMO3 DLX2 CRIM1 BACE2 PPP1R15A RPL4 MCU KIF18A H4C1 BLVRB COG1 FCRLA KLHL22 MXD1 FAR2 IRAK3 ANKRD22 DPH3 ERGIC3 SFI1 TMEM255A STMN1 IDS GPER1 AKR1C3 RBMS1 USP18 CEP68 ARMH3 THBD PIWIL4 BCL11A H2BC21 ZNF169 DDIT3 FOXO3 PHC2 TBL1XR1 SIRPD DIAPH3 PTX3 TPM2 MS4A1 SH3GLB1 ADGRG1 PADI4 ACO1 S100P TUFM MED31 SDHB NRCAM SLC22A4 SLC9A7 RAB1A SPTLC1 PCGF5 HLA-DPB1 DEPDC1B CDC25A ARG1 ZCCHC18 MICU1 IFI6 RSAD2 FBXL14 THAP11 HDAC1 CLEC2D ALPK1 DAPP1 IL2RB HLA-DRA GDAP1 FXR2 PDE2A AGFG1 ARAP1 CTSG RHEB TRIM6 RPS27A GPR84 LTF SMIM5 TRIM25 CDKN1A MCM10 NLK KIF4A ANKRD52 UVSSA SLC27A5 TAF9 STMN3 SCLT1 SEC14L1 HLA-DQB1 CYSTM1 FBXO9 EHD1 SUN2 JMJD6 MRNIP HESX1 HLA-DQA1 CD160 RAB27A PSME4 CCDC50 ARHGAP9 GATA1 RAP1GAP SIPA1L2 GAS2 YPEL1 SKAP1 HIF1AN DPCD BICRAL TSEN54 LTV1 CEACAM1 CYP51A1 ERP29 SPAG1 LRCH4 FGD3 DAP CLEC4D NF2 LPCAT2 CRADD C18orf54 LMTK2 IL15 SH2B1 LSM1 PYGB PINLYP MEN1 NOP53 UBB TECPR1 LCK KCNE1 BNIP3L CMTM1 H2BC5 FURIN CENPF ASMTL ALG12 PPP4R2 PTTG1 SLC25A37 DOCK4 SART3 CALM1 TRIM27 ALPL EPSTI1 GNG5 IFITM1 CNNM3 EIF4EBP2 TTC38 TAOK1 KLF12 RPS3A SUCNR1 H1-10 ITPKB NACA AKR1E2 KREMEN1 EZH1 NCF4 NOP58 MANSC1 BRD10 SNCA ITGB5 RBM15B SF3B6 GAPDH ZNF264 IFI27 AKT3 NCALD RPS3 CD244 S100A9 EARS2 P2RY8 ASB7 HERC6 RSRC2 QKI H3C1 USP3 NFATC1 KIF20A SLC22A16 FRMD3 KANK2 MCM4 TPP2 ZNF506 SELENBP1 TLR2 ZNF606 EEF2 LIN7A NONO TAB3 RPS20 ANKDD1A ARHGAP45 CASTOR1 STEEP1 ORM1 EPG5 ZFYVE16 C4orf46 RNMT CLEC4C PYGL RELB ZBTB43 TMCC2 SMOX CLCC1 PPP2CA EIF3F HEMGN SLC44A2 RPL7 KIAA1958 NDUFA10 PLK3 LGALS1 CD1E RIC1 ZDHHC13 PCBP2 NSUN3 SQLE CTSZ HELZ2 CD177 CXCL3 MAF1 PILRB RIT1 RNASEK NSG1 ZNF665 STARD4 SPTB CTSL CEP104 SGSM2 EPOR KLHL2 FAABTP PDE4D TBC1D10C BUD31 ALKBH7 SLC36A1 KLRD1 PBXIP1 BUB3 TCEAL1 ARHGAP30 DEFA4 PNKD UHMK1 TMEM167A NKX3-2 TMEM248 PGK1 CDK13 SAT1 LIMK2 GTF2B CA1 FAM43A MBNL3 NFIB H2AJ ZNF91 BLVRA SLAMF6 DNASE1 GLT1D1 INIP ATOX1 INKA2 TERF2IP TEDC2 CHEK1 H3-3A ENPP5 G3BP2 HBM CMBL UBE2D3 MAST3 LRRC7 NFIA RPL5 AK5 DBP SELENOI SKA1 SQOR CDC6 UBA52 SIPA1L1 EXPH5 IFNLR1 FUS RGL2 ADAM17 TMEM203 SLPI TPM3 KIF2C MAPK1 EHMT2 BEND3 FN1 RER1 NIBAN2 AURKB ERAP2 UBE2F CD36 LRRC8B B3GNT5 RAB13 LLGL2 GOLGA8A CNP PNRC1 GYPB LY9 ZMAT3 NAMPT TRIP13 ALKBH8 MAP4K1 PARP9 CDKN3 MTMR10 NKAIN3 HP ZNF71 GZF1 PTK2 KPTN ZNF248 C1orf52 NPRL3 ATXN7L3B CDCA7 UQCR11 HNRNPR ARGLU1 ZNF697 XPC CD44 RPS7 ERG MN1 CIITA PRORP HMGB3 KIR2DL3 HMMR HMGN2 SLC16A5 S100A12 AP1M1 AP3S2 IL22 FAS STX1A RPS14 MAD1L1 OPLAH PITPNC1 SDC4 SKIDA1 CRYGS COL8A2 PTS RNASE1 FLVCR2 ID1 KLF2 FFAR2 ADAMTS6 SLC30A5 MACIR AMIGO1 MAP1LC3B FNDC3B DNASE1L3 SPATA2 CLEC1B LMTK1 JADE2 CLIC3 NINJ2 ANK1 SPIN2A C4orf33 FEM1C EPHB2 PRG2 OAZ1 ARID4B MFNG ADRB2 SEL1L3 MBNL1 CCL23 UHRF1 PGAM1 RTN4 PHB2 MAP3K9 SLC38A5 CHI3L1 RANBP9 CHMP5 CDCA2 TRPT1 EHD4 UBR4 SDE2 ZNF639 PABPC4 MMP9 MYADM KLRC4-KLRK1 HMGB2 SUPT4H1 ZNF287 IBA57 NELFB PRKCB CD59 CTSV GPRIN3 PNPLA8 EIF2D CD27 FLCN PNISR ZNF593 C12orf57 TGM2 RBX1 HAAO KIAA0319L ZNF438 TOP2A NAALADL1 EFHD2 ZCRB1 GDI2 SHCBP1 GLCCI1 TFRC ICOS RPL19 SPC24 ASCC3 PLSCR1 ABCC4 ITFG2 FANCI TRIM4 BCL3 TYMS HLA-DRB1 ANXA3 PBK RPL35 MPO MTCL2 RPL37A CBL DDX21 MMAA RXRB ZBTB4 MICB CSGALNACT2 SETD6 USP32 CRLF3 NFATC2IP TAF4B NEK2 PTGDR SLAMF9 SARM1 AP1AR LRRN1 COL17A1 METTL22 RECK NPL SIAH2 TPX2 SYCE2 SLC25A6 ZBTB5 RBMS2 NOP10 FEM1B MT1E ASPM GLIS2 MAP2K6 EIF3L RPL30 TIMP2 ESYT1 ABHD15 UBAP1 TIMP1 S100A8 VRK3 FAM78A TP53INP2 XK VPS51 NECTIN2 TLE3 TUFT1 SGSM3 SCRN1 NCAM1 HBE1 GLUL HJURP ZFAND5 DNAH2 AKAP12 RHOU GRINA LARP4B EGF PID1 TNFAIP8 RAD51B CDCA4 MPRIP TUBB2A LRRC8A APOBEC3B ARHGAP8 SBK1 TSPO2 TRIM10 POMP AKNA FMNL3 RPL32 E2F1 SEMA4F LMO2 CYP4F3 CCDC93 HDAC4 INPP5D NUSAP1 S1PR5 RNF10 OIP5 DEPP1 NAPG F3 CDKL1 TBX21 DOK3 DONSON SGPL1 ATL3 GNLY RIOK3 DHX58 RPS5 NT5C3A HLA-DOA GADD45G CDT1 TFDP2 TRPV2 NLRP1 ANXA2 RCOR3 RHCE LAPTM4B PHF19 ALDH1A1 SERTAD1 MYL4 ANXA2R RPL23 PFKFB4 MCM2 DOT1L HBG1 PPP1R10 PLA2R1 RAB11FIP4 DPH5 ELANE TBC1D22A TUBGCP5 ABHD17A NUF2 PLBD1 PTPRO SLC6A8 TTC3 FOXM1 NFKBIB ARHGAP25 WAS SDCBP EIF4B LMNB1 TRAF3IP3 SLC25A20 ADM PANX2 PTOV1 ALDH16A1 SH3BP5 GSK3B SNRNP70 LGALS3BP EIF3D TSHZ1 RPS10 RPLP1 GTF3C2 HPS1 SLC16A6 CREB5 H2AC11 PYHIN1 MEF2C TUBB4B ANKH ZBTB40 MAP2K5 AZU1 YOD1 ZNF831 TLE5 NT5DC1 CRISP2 KLRC1 UPP1 PDLIM7 PFDN5 CNIH4 E2F2 CENPA YRDC GH2 CUL1 EMP1 CTDSP2 RIPOR3 EOMES NCOA3 FGFR1OP2 HDC SIGLEC1 PIK3R1 HERC5 LRG1 TRAF4 DCAF7 H2AC17 CDC45 BLTP3B SPTA1 TYSND1 RRM2 DSCC1 PRTN3 DLGAP5 FXYD6 POLR1F MND1 OLFM4 LDLR RAB5IF CCR3 CCNB2 USP12 RPLP2 TMSB4X AQP9 LZTR1 AGRN RAD51AP1 C12orf76 GPCPD1 COMMD6 OPN3 DPY19L2 OSCAR MYL12A MGST1 ARHGAP1 IFI35 CEP126 CCNK PI4K2A KIF11 KLF6 ARSB YWHAH SIGLEC5 FECH STAG3 TRMT5 NAPA ING5 RARA SOCS3 FCAR ARG2 POLG UBXN1 ESPL1 TSFM ORC1 AZI2 MYD88 TTC31 CANX TLCD4 BPI PRF1 PDK2 CYLD TFE3 NFRKB OASL C1orf21 DSC2 MDH2 TCAF2 RCAN3 FGFBP2 GNG2 BPGM MRC1 SPTBN1 DMTN LY96 PTBP2 CREG1 SZT2 RPL22 SPNS2 GLRX5 EDNRB DNAJC6 LY6E PHLDA2 RCL1 BAG4 DEUP1 CPA3 PDIA5 FBN2 XCL1 MMS19 CDKN2D HIPK2 NCR3 TTC7A DPP8 RPS23 RPL38 CENPW KLRF1 SPTLC2 CD1C BMP8A TNP2 B3GALT6 TCN2 CCR1 SP100 RPL34 MED16 TRIM28 DGAT2 ZNF343 BORCS6 CCNA2 CEACAM3 PGAP3 IFITM10 MAP1LC3A RPL35A STOM LTB RBPMS BMP2K VAPA MKLN1 CYCS MVB12B IFNGR2 UBE2B ALAS1 RNF144B RPL7A OLR1 SPC25 AKR1B1 EEF1B2 TARDBP SAR1A IL7 MKRN1 MAPK6 THEM4 RPS11 CFAP20 FNBP1 FUT4 WHAMM LCN2 GPAM GPATCH11 DFFA SELENOK DEFA1 LGALS3 IKZF4 ACER3 THRA MPP1 TBC1D1 MTFR2 MCL1 ZNF345 TMEM43 OGFOD2 CSRNP1 FCMR TUBA1B MKI67 ISCA1 MELK GSN HSPA1L BCAS4 MSRB1 TMEM273 ANKRD9 MAF THUMPD2 IQGAP1 IL10 EPRS1 LBH ACSL1 STRN SPATS2L JAG1 DNASE2 SLCO3A1 H1-3 RPA2 KIF1B TMC6 EXOSC9 HOPX CSNK2A1 RPS2 ATN1 CCNE2 CITED1 UST SERPING1 MORN2 OAS3 RMND5B CHSY1 RPL3 CDA RAMAC BRIP1 ATM SLC30A1 UQCRB DAXX SH2D3C TMT1A KLF1 RPL13 NPRL2 PIM3 RAP1A FOSL1 MPHOSPH6 MS4A4A VIM RPS8 HSPA8 CTSC MAFB SIRPA OTOF RPS18 ARL2BP TTLL12 RPL21 PLOD2 SLC27A2 TUBB3 PLXNB1 PELO STX12 NIPAL3 F5 ATP2B4 FBXO7 C2orf15 COL11A1 PCLAF KLHL36 VTI1A FAM13A ZWINT ARPC4-TTLL3 FAM20A PDK4 GADD45A IRGQ GTF3C1 RPL8 FERMT1 CSNK1D TFPI AVL9 RTN1 ARL8A STRADB ZNF652 PCNA MLLT6 LGR6 GK3 ZFAND4 G6PD RACK1 ASXL1 TKTL1 PLD1 ZMIZ1 HIF1A KIF23 TMEM63A RBM8A ATF4 KLHDC7B PLK4 UBE2J1 VDR ERO1A TFG TIGAR SSR2 CCSER2 ZNF641 UQCRFS1 PHF5A RIMKLB LDHA BCL2A1 IRF2BP2 MCM6 C2CD3 CENPN TUBA3C USP45 WDFY3 RBM33 SLC35F5 CLSTN1 ARMC8 EPB42 CMTM5 PRMT3 CMPK2 CCM2 EPM2AIP1 CTNND1 EXOSC6 TMEM204 IL1RN AREL1 EPHB1 MASTL TRIP6 PGAP1 FUT3 NUCKS1 RPL15 KRT1 H2AC18 SMTN TK1 RETN GMPR EEF1D PDGFD SEMA4D
Column: 2929163.f5.xlsx-GSE34205-Gene_Symbol
Caption: Supplementary Table 4. Information of known pharyngitis-related targets  Click here for additional data file

Paper: PMC7245656 (part 1 of 2)
